Paper: PMC11699465
Gene lists read by software from the paper's tables and supplementary files (Rummagene). Names were converted to human gene symbols, whatever the organism studied; row order is not kept.

Column: mmc3.xlsx-TOP500-Gene_symble
Genes (500): AATF, ABT1, ACTN1, ADNP, AFG3L2, ALYREF, ANLN, ANXA2, AP2M1, API5, APOBEC3B, ATAD2, ATAD3A, ATAD3B, ATP2A2, ATP5F1A, ATP5PB, BANF1, BAZ1A, BAZ1B, BAZ2A, BMS1, BOP1, BRIX1, C3, C5, CAPN10, CBX3, CBX5, CCDC47, CCDC86, CDC42, CDC5L, CEBPZ, CENPV, CHCHD3, CHD1L, CHD4, CHTOP, CKAP4, CKAP5, CLTC, CORO1C, CSTF1, CSTF3, CTCF, CYC1, DBN1, DCAF13, DDOST, DDX10, DDX17, DDX18, DDX21, DDX24, DDX27, DDX39B, DDX3X, DDX42, DDX47, DDX5, DDX50, DDX51, DDX52, DDX54, DDX56, DEK, DHX15, DHX30, DHX36, DHX9, DIMT1, DKC1, DNAJC11, DNM2, DNMT1, DNTTIP2, EBNA1BP2, EEF1A1, EEF1A2, EEF1G, EEF2, EFTUD2, EIF2A, EIF2S2, EIF3A, EIF4A1, EIF4A3, EIF6, ELAVL1, EMG1, ERLIN1, ERLIN2, ESF1, EXOSC10, FARSA, FARSB, FBL, FEN1, FLNA, FLNB, FN1, FOSL1, FOXB1, FOXL1, FOXL2, FOXM1, FUBP1, FUBP3, FUS, FXR1, G3BP1, GAPDH, GAR1, GATAD2A, GLYR1, GNB1, GNL2, GPATCH4, GTF2I, GTPBP4, H1-0, H1-10, H1-2, H1-4, H2AC18, H2AC20, H2AZ1, H2AZ2, H2BC11, H2BC12, H2BC12L, H2BC13, H2BC14, H2BC15, H2BC17, H2BC18, H2BC21, H2BC3, H2BC5, H2BC9, H4C1, HACD3, HCFC1, HDAC2, HEATR1, HELLS, HLTF, HNRNPA0, HNRNPA1, HNRNPA2B1, HNRNPA3, HNRNPC, HNRNPD, HNRNPDL, HNRNPF, HNRNPH1, HNRNPH3, HNRNPK, HNRNPL, HNRNPM, HNRNPR, HNRNPU, HNRNPUL1, HNRNPUL2, HP1BP3, HSP90AA1, HSP90AB1, HSPA8, IFI16, IGF2BP1, ILF2, ILF3, ILK, IMMT, IMP3, IMP4, KHDRBS1, KHSRP, KIF22, KIF2A, KIF2C, KIF4A, KMT2A, KPNA2, KPNB1, KRI1, KRR1, KRT1, KRT10, KRT18, KRT8, KRT9, LAS1L, LBR, LEMD2, LIMA1, LMNA, LMNB1, LMNB2, LMO7, LOC102724594, LRPPRC, LRRC59, LYAR, MACF1, MACROH2A1, MACROH2A2, MAK16, MATR3, MBNL1, MBNL3, MCM2, MCM3, MCM4, MCM5, MCM6, MCM7, MCU, MDC1, MDN1, MKI67, MPHOSPH10, MSH6, MTA1, MTA2, MTCH2, MTREX, MYBBP1A, MYEF2, MYH10, MYH9, MYO1B, NAT10, NCOA5, NDC1, NHP2, NIFK, NIPBL, NOC2L, NOC3L, NOC4L, NOL10, NOL11, NOL6, NOL7, NOLC1, NONO, NOP14, NOP16, NOP2, NOP56, NOP58, NSA2, NUMA1, NUP107, NUP133, NUP153, NUP155, NUP160, NUP188, NUP205, NUP85, NUP93, NUP98, NXF1, OXA1L, PABPC1, PARP1, PBRM1, PCBP1, PCBP2, PDCD11, PDLIM5, PDLIM7, PDS5A, PDS5B, PES1, PGAM5, PHB1, PHB2, PHGDH, PHIP, PKM, PLEC, PLRG1, PNN, POGZ, POLDIP3, POLR2A, PPAN, PRDX1, PRKDC, PRPF19, PRPF6, PRPF8, PSIP1, PSPC1, PTBP1, PUM3, PWP2, RAC1, RACGAP1, RALY, RAN, RANBP2, RAP1A, RBBP4, RBM14, RBM15, RBM28, RBM34, RBM39, RBMX, RCC1, RCC2, RCL1, RHOG, RIF1, RMDN3, RNPS1, RPF1, RPF2, RPL10, RPL10A, RPL12, RPL13, RPL13A, RPL14, RPL15, RPL17, RPL18, RPL18A, RPL19, RPL21, RPL22, RPL23, RPL23A, RPL24, RPL26, RPL27, RPL27A, RPL28, RPL3, RPL30, RPL31, RPL32, RPL35, RPL35A, RPL36, RPL4, RPL5, RPL6, RPL7A, RPL7L1, RPL8, RPL9, RPLP0, RPN1, RPN2, RPS11, RPS13, RPS14, RPS15A, RPS16, RPS17, RPS18, RPS19, RPS2, RPS20, RPS24, RPS25, RPS26, RPS3A, RPS5, RPS6, RPS7, RPS8, RPS9, RPSA, RRP1, RRP12, RRP1B, RRP36, RRP8, RRP9, RRS1, RSL1D1, RUVBL1, RUVBL2, SAFB, SAFB2, SAMM50, SART1, SASS6, SEC61B, SEC63, SENP3, SF3B1, SF3B2, SFPQ, SLC25A11, SLC25A12, SLC25A13, SLC25A3, SLC25A5, SLC25A6, SMARCA4, SMARCA5, SMARCC1, SMARCD1, SMC1A, SMC3, SMCHD1, SMU1, SND1, SNRNP200, SNRNP40, SNRNP70, SNRPD1, SNRPD2, SNRPD3, SON, SPCS2, SPTAN1, SPTBN1, SRPRA, SRSF1, SRSF3, SRSF6, SRSF7, SRSF9, SSRP1, STAG2, STOML2, STT3B, SUGP2, SUN1, SUPT16H, SYNCRIP, TAF15, TARDBP, TBL3, TCOF1, TEX10, TFAM, THOC2, THOC6, TMPO, TOMM22, TOMM40, TOMM70, TOP1, TOP2A, TOP2B, TPX2, TRA2A, TRA2B, TRIM28, TRIP12, TTF2, U2AF1, U2AF2, UBTF, UGGT2, UHRF1, URB1, UTP11, UTP14A, UTP15, UTP18, UTP20, UTP3, UTP4, UTP6, VAPA, VAPB, VDAC1, VDAC2, VDAC3, VIM, VMA12, VRK1, WDR12, WDR3, WDR36, WDR43, WDR46, WDR74, WDR75, WRNIP1, XPO1, XRCC6, XRN2, YWHAE, YWHAZ, ZFR, ZNF280C, ZNF326, ZNF512B
